Paper: PMC11228116
Source: Rummagene, which extracts columns of genes from supplementary tables. Genes are given as human symbols even where the study used another organism, and not in the table's order.

Column: mmc1.docx-0-Antigen
Genes (6): CCND1, PECAM1, PKM, TSC22D2, GAPDH, CCNB1

Column: mmc1.docx-1-Gene_Name
Genes (20): CKMT2, PLN, COX6A2, GAPDH, MYL2, CDK4, MYOM2, CCNB1, BCL2, CCNA1, S100A1, CKM, TMEM18, ASB1, CCND1, TNNI3, CASQ2, TSC22D2, CDK1, PKM
